Gene lists read by software from the paper's tables and supplementary files (Rummagene). Names were converted to human gene symbols, whatever the organism studied; row order is not kept.

Genes (607): ABCC1, ABCF1, ABCF3, ACOT7, ACTL6A, ACTN1, AHNAK, AICDA, AIFM1, AKAP12, AKAP8, ALB, ALKBH5, ANKLE2, AP3B1, AP3D1, APC, APEX1, APP, APTX, ARF6, ARID1A, ARID4B, ARK2N, ARL6IP4, ARMCX3, ARRB1, ATAD2B, ATF2, ATP5F1B, ATRX, ATXN2, BABAM1, BAG2, BARD1, BASP1, BAZ1B, BCL6, BMS1, BOD1L1, BUB1, C1orf52, CACNA1A, CALM3, CALR, CAND1, CAPNS1, CAST, CAVIN1, CBX1, CBX3, CBX5, CBX8, CCDC124, CCDC50, CCDC82, CCDC85B, CCND1, CCT5, CDC27, CDC5L, CDK1, CDK11A, CDK5RAP3, CDK7, CDK8, CDK9, CDKN1A, CDKN2A, CEBPB, CENPA, CENPC, CEP126, CETN2, CHAMP1, CHD1, CHD4, CHMP4B, CIRSR, CLSPN, COG3, COIL, COPB1, COPS5, CORO1A, CORO1B, CORO1C, CPSF2, CPSF6, CREBBP, CRK, CRNKL1, CRYZ, CSNK2A1, CSNK2A2, CSNK2B, CSTF2, CTR9, CUL3, DAXX, DCAF5, DCK, DCPS, DDB1, DDX17, DDX21, DDX23, DDX24, DDX27, DDX31, DDX39B, DDX3X, DDX41, DDX5, DDX51, DDX54, DDX55, DEDD, DEK, DHPS, DHX16, DHX38, DIDO1, DPF2, DPP9, DRG1, DVL3, DYNC1I2, EEF1A1, EEF1B2, EEF1D, EFTUD2, EGFR, EGR1, EHMT2, EIF1B, EIF2AK2, EIF2S2, EIF3C, EIF3E, EIF3H, EIF4A1, EIF4A3, EIF4G1, EIF5B, ELAVL1, ENO1, EP300, ERBB2, ESR1, ETF1, ETS1, EXOSC2, EXOSC9, EZH2, EZR, FARP1, FAU, FBL, FBXO25, FIP1L1, FLNC, FMNL1, FMR1, FN1, FOS, FRA10AC1, FTSJ3, FXR1, FXR2, GANAB, GAPDH, GCN1, GDI1, GNL1, GPATCH2, GPN1, GRK5, GSPT1, H2AC20, H2BC21, H3-3B, H3-4, H3C10, H3C15, H4C5, HDAC1, HDAC11, HDAC2, HDAC3, HDAC6, HDAC7, HEATR6, HES4, HIF1AN, HIPK4, HIRIP3, HK2, HLA-A, HMGA1, HNF1A, HNF4A, HNRNPA1, HNRNPC, HNRNPDL, HNRNPF, HNRNPH1, HNRNPM, HNRNPR, HNRNPUL1, HOXA9, HSF1, HSP90AA1, HSP90AB1, HSP90B1, HSPA1B, HSPBP1, HSPD1, IFT54, IGF2R, ILF2, ILF3, IMMT, INTS3, IQCB1, ITGA4, IWS1, JMJD6, KARS1, KAT7, KLC1, KLHL13, KNOP1, KPNA2, KPNA3, KPNA4, KRI1, KRT17, LARP1, LEMD3, LEO1, LIG1, LIG4, LMNA, LRIF1, LUC7L3, LYAR, LZTR1, MACROH2A2, MAD2L2, MAGOH, MAP1B, MAP3K3, MAPK13, MAPK14, MAPK6, MCM3, MDC1, MDM2, MED1, MED17, MED19, MED28, MED29, MEPCE, METAP2, MFAP1, MKI67, MLF2, MMS19, MPG, MPHOSPH8, MRPS6, MSN, MTA2, MTDH, MYBBP1A, MYC, MYH9, NABP2, NCAPD2, NCAPG, NCK1, NEDD4, NEDD8, NEK6, NELFB, NFKBIA, NFX1, NGDN, NKAP, NMT1, NOLC1, NOM1, NOMO2, NONO, NOP56, NOTCH2, NPEPPS, NPLOC4, NPM1, NSD2, NSFL1C, NUCKS1, NUCLEOLIN, NUDC, NUP98, OSGEP, OTUD4, OTUD5, OTUD7B, OXCT1, P4HB, PA2G4, PAAF1, PABPC1, PAF1, PAFAH1B3, PALLD, PAXBP1, PCBD1, PCBP1, PCK1, PCLAF, PCNA, PDAP1, PDCD10, PDCD4, PDIA3, PDPK1, PDS5A, PDS5B, PELO, PHAX, PHB2, PIAS1, PINX1, PLAUR, PLIN3, PLK1, PNISR, PNKP, PNN, PNPT1, POGZ, POLB, POLD3, POLR2A, POLR2C, POLR2D, POLR2E, POLR2F, POLR3E, POT1, PPIG, PPM1G, PPME1, PPP1CA, PPP1CC, PPP1R2, PPP2R1A, PPP2R5E, PPT1, PPT2, PRCC, PRF1, PRKACA, PRKAG2, PRKAR2A, PRKCSH, PRMT3, PRMT6, PRPF19, PRPF3, PRPF38A, PRPF40A, PRPF8, PRRC2A, PRRC2B, PSIP1, PSMA5, PSMB5, PSMC5, PSMD2, PSMD8, PTBP1, PTPN23, PUF60, PYM1, RAD9A, RANBP3, RBFOX2, RBL1, RBM33, RBM39, RBMX, RBPJ, RCOR2, RERE, RIF1, RMDN3, RNPS1, RPA1, RPAP2, RPL10, RPL13, RPL15, RPL24, RPL29, RPL37A, RPL5, RPP38, RPRD2, RPS13, RPS14, RPS15A, RPS16, RPS17, RPS19, RPS23, RPS24, RPS3, RPS3A, RPSA, RREB1, RRP1B, RRP9, RRS1, RSBN1L, RSF1, RSL1D1, RSRC2, RTF1, RXRB, RYK, S100A9, SAE1, SART1, SART3, SASH1, SAT1, SCHIP1, SDAD1, SERBP1, SET, SETDB1, SF1, SF3A2, SF3B1, SF3B2, SFN, SFPQ, SIN3A, SIRT1, SIRT5, SKIC8, SKIL, SLC4A1AP, SMAD1, SMAD2, SMAD3, SMARCAD1, SMARCD3, SMARCE1, SMC1A, SMN1, SMNDC1, SMURF1, SNCA, SNRNP27, SNRNP40, SNRPD1, SNW1, SNX2, SNX6, SP1, SPTAN1, SRC, SREBF1, SREK1, SRP14, SRP72, SRPK1, SRPK2, SRRM1, SRRM2, SRSF1, SRSF11, SRSF2, SRSF3, SRSF4, SRSF7, SSB, SSRP1, STAT1, STAT3, STRIP1, STRN, STT3B, SUB1, SUGP2, SUMO2, SUMO3, SUPT5H, SUPT6H, SURF2, SURF4, SURF6, SWAP70, TADA2A, TBL1XR1, TBP, TCEA1, TCOF1, TCP1, TF, TFIP11, TGS1, THOC5, THRAP3, TIMELESS, TINF2, TJP1, TLE1, TLE3, TMPO, TMX2, TNKS2, TOB1, TOE1, TOP2B, TP53, TPM1, TPR, TRIM33, TRIM39, TRIP10, TRIP6, TRPM8, TSG101, TUFM, U2AF1, U2SURP, UBA2, UBC, UBD, UBE2A, UBE2E1, UBE2E3, UBE2S, UBE2V2, UBE3A, UBE4B, UBQLN1, UBQLN4, UBR7, UBTF, UFD1, UFL1, UGP2, UNC93B1, UPF1, UPF3B, URI1, USF1, USP28, USP34, USP36, USP39, UTP3, VARS1, VCL, VDAC1, VDR, VHL, VIM, VPS35, VPS4B, WBP11, WDR33, WDR44, WDR70, XRCC5, XRCC6, XRN2, YAP1, YJU2, YTHDC1, YWHAB, YWHAE, YWHAG, ZC3H13, ZC3H8, ZFC3H1, ZFP36, ZMYM4, ZMYND8, ZNF212, ZNF24, ZNF460, ZNF512B, ZNF592, ZNF830, ZPR1, ZRANB2, ZSCAN1, ZWINT
Column: mmc5.xlsx-Degree_NetworkAnalyst-Unnamed_1
Caption: Supplementary material

Genes (207): ABCA1, ABCC1, ABCF1, ACE, AIP, AKT1, AMPH, ANP32A, ANP32B, APOE, ARNT, ARRB2, ATF1, ATXN3, BCAM, BIK, BIRC5, BRCA1, C1R, CALD1, CAPZA1, CARD9, CASP2, CASQ1, CASQ2, CAV1, CAV2, CBX1, CCNH, CD5, CDC25B, CDC25C, CDC27, CDC34, CDC37, CDH1, CDK1, CDKN1B, CFTR, CLIP1, COL17A1, CORO1C, CPLX1, CPLX2, CREB1, CSNK2A1, CSNK2B, CTCF, CTDP1, CTNNA1, CTNNB1, DAXX, DDIT3, DEK, EEF1D, EGR1, EIF2S2, EIF4EBP1, EIF5, ERCC3, ESR1, EXOSC9, F5, FAF1, FDX1, FGA, FKBP4, FMR1, FOSB, FURIN, GADD45GIP1, GGA1, GJA8, GMFB, GMNN, GPI, GYS1, HCLS1, HDAC1, HDAC2, HDAC3, HES6, HHEX, HMGA1, HMGN1, HNRNPA1, HNRNPC, HOXB7, HSP90AA1, HSP90AB1, IFI16, IGF2R, IGFBP1, IGFBP3, IL16, IP6K2, JUN, KIR3DL1, L1CAM, LEF1, LIG1, MAPK9, MAPT, MAX, MAZ, MCM2, MDC1, MDM2, MEF2A, MME, MRE11, MYB, MYBL1, MYBL2, MYC, MYCN, MYF5, MYH10, MYH2, MYH9, MYL12B, NCAPH, NCF1, NCOA2, NCOR2, NFATC1, NFKBIA, NFKBIB, NPHP1, NR1H3, PACS1, PAX3, PDCD5, PDCL, PDIA6, PGR, PIAS1, PIK3R1, PIN4, PIP4K2A, PKD2, PLD1, PML, PPP1R2, PRPF3, PSEN2, PTEN, PTGES3, RAD1, RAD51, RAD9A, RANGAP1, RELA, RGS19, RIGI, RNF7, RNPS1, RPS6KA4, RPS6KA5, RRAD, RRN3, SAT1, SERPINF1, SHOX, SIRT1, SLBP, SLC3A2, SLC9A3, SLC9A5, SLITRK1, SLK, SMC3, SNAI1, SNCA, SPTBN1, SRF, SRPK1, SSB, SSRP1, STARD10, STAT1, STC2, STX1A, TARDBP, TCF4, TELO2, TERF1, TFAP2A, TFPI, TLE1, TNFAIP1, TOP1, TOP2A, TP53, TSPY1, TWIST1, TYMS, UBE2R2, VDR, VHL, VTN, WAS, WASF2, WEE1, XRCC1, XRCC4, YY1
Column: mmc1.xlsx-PhosphoSite-Unnamed_2
Caption: Supplementary material

Genes (96): APC, AQP4, ARRB2, ATF1, BRCA1, C1R, CABP1, CALD1, CANX, CASQ1, CASQ2, CD44, CD5, CDC34, CDK1, CHGB, CLTB, CREB1, CREM, CSNK2B, CTCF, EEF1B2, EEF1D, EIF2S2, ESR1, F5, FAF1, FGA, FKBP4, FPR3, GJA8, GYS1, HMGN1, HOXB7, IFI16, IGF2R, IGFBP1, IGFBP3, JUN, KLF1, LDLR, LIG1, MAPK9, MAPT, MAX, MAZ, MYBL1, MYBL2, MYC, MYCN, MYF5, MYH11, MYL6, NCF1, NCOR2, NFATC1, NFKBIB, NME1, NOP2, NPM1, OCA2, PAM, PGR, PIP4K2A, PLA1A, PLD1, POLR2F, PPP1R2, PPP1R8, PRKAR2A, PRKCB, PRNP, PSMA3, PSMA4, PTEN, PTPRC, RELA, RGS19, RRAD, SLC18A2, SNCA, SP1, SRF, SSB, STC1, STC2, TCF7L2, TFPI, TLE4, TNNT1, TOP1, TOP2A, TSC22D3, UBE2R2, VDR, VTN
Column: mmc1.xlsx-Meggio_and_Pinna-Unnamed_3
Caption: Supplementary material

Genes (467): AATF, ABCF1, ACBD5, ACIN1, ACOT7, ADARB1, ADNP, AFF4, AHNAK, AIFM1, AKAP12, AKAP8, AKT1S1, ALKBH5, ANAPC4, ANKLE2, ANKMY2, ANP32B, AP3B1, APEH, ARAP1, ARF5, ARID4B, ARL6IP4, ARMCX3, ASMTL, ASPH, ATAD2, ATAD2B, ATF7IP, ATG9A, ATIC, ATP2B1, ATRX, AVEN, BABAM1, BAP1, BASP1, BAZ1B, BCCIP, BCLAF1, BMS1, BNIP2, BOD1L1, BOP1, BPTF, BRD2, BTF3, BYSL, C17orf75, C1QBP, CALR, CALU, CANX, CAPG, CAPN7, CBX1, CBX3, CBX5, CCDC124, CCDC82, CCDC97, CCT3, CD2BP2, CDC45, CDC5L, CDK11B, CDK6, CDS2, CEBPZ, CENPC, CENPV, CEP170, CERS2, CHAMP1, CHCHD3, CHD1, CHD4, CHD7, CHMP7, CHRAC1, CHST12, CLASP2, CLGN, CLSPN, CNPY3, COIL, CPSF2, CPSF3, CTCF, CTNNA1, CTR9, CTTN, CWC22, CYC1, DBN1, DCAF5, DCAF8, DCPS, DCTN1, DDOST, DDX17, DDX19B, DDX21, DDX24, DDX27, DDX41, DDX42, DDX46, DDX51, DDX54, DDX55, DEK, DENND4A, DHFR, DHPS, DHX16, DHX57, DIDO1, DKC1, DMXL1, DNAJC21, DOCK10, DPF2, DRG1, DYNC1I2, EEF1B2, EEF1D, EEF2K, EEFSEC, EIF2A, EIF2AK1, EIF3B, EIF3CL, EIF3G, EIF3J, EIF4B, EIF4G1, EIF5B, ERCC6L, ERO1A, ESCO2, EXOSC9, EZH2, FAM120A, FAM120B, FARP1, FERMT2, FKBP15, FKBP5, FMNL1, FNBP1, FNBP4, FTSJ3, FUS, FXR1, FXR2, FYB1, GATAD2B, GBF1, GIT1, GIT2, GNL1, GOLIM4, GPATCH2, GPATCH4, GPN1, GTF3C3, GTPBP1, GTPBP4, HDAC1, HDAC2, HDAC3, HDAC4, HDGF, HELB, HIF1A, HIRIP3, HK2, HKDC1, HMGA1, HMGN1, HMX3, HNRNPA1, HNRNPC, HNRNPD, HNRNPDL, HNRNPF, HNRNPH1, HNRNPUL1, HNRNPUL2, HSP90AA1, HSP90AB1, HSP90B1, HSPD1, HTATSF1, IGF2R, ILF3, INF2, INPP5F, INTS3, IWS1, KANSL2, KAT6A, KAT7, KDM2A, KDM2B, KIF5B, KLC1, KNOP1, KPNA3, KPNA4, KRI1, L1CAM, LAP3, LARP7, LEF1, LEMD3, LEO1, LIG1, LRRC59, LTV1, M6PR, MADD, MAK16, MAP1B, MAP4, MAP4K4, MARCKSL1, MATR3, MCM2, MCM6, MED19, METAP2, MFAP1, MFSD6, MIER3, MKI67, MLLT1, MLLT3, MPHOSPH10, MPHOSPH8, MRE11, MRPL55, MRPS7, MRTO4, MTDH, MYH10, MYH9, NAA30, NACA, NAP1L1, NAP1L4, NCBP3, NELFE, NFKBIB, NGDN, NMD3, NMT1, NOM1, NOMO2, NOP2, NOP53, NOP56, NOTCH2, NPM1, NSRP1, NUCKS1, NUCLEOLIN, NUDC, NUP50, OGFR, OTUD5, OTUD7B, PA2G4, PAF1, PAK2, PALLD, PAPSS1, PAXBP1, PCYT1A, PDAP1, PDCD4, PDE4D, PDIA4, PDIA6, PDS5B, PGAM5, PHACTR4, PHAX, PKM, PLRG1, PML, PNISR, PNO1, PPIG, PPP1R12A, PPP1R2, PPP1R7, PPP4R3A, PPP6R3, PRCC, PRDM2, PRMT6, PRPF3, PRPF38A, PRPF40A, PRRC2A, PRRC2B, PRRC2C, PSD4, PSIP1, PSMA3, PSMD2, PSME3, PSMG1, PWP1, RABL6, RAD21, RAD9A, RALY, RANBP3, RAPGEF6, RB1, RBM10, RBM25, RBM33, RBMX, RCN1, RCOR2, RER1, RETREG2, RHOT2, RIF1, RIOK1, RIOK2, RMDN3, RNASEH2C, RNF14, RNF214, RPA3, RPL13, RPL5, RPL6, RPLP0, RPLP2, RPP38, RPRD2, RPS17, RPS18, RPS3A, RPS6KC1, RRBP1, RREB1, RRP15, RRP1B, RRP9, RSBN1L, RSF1, RSRC2, RTF1, S100PBP, SART1, SCAF11, SCML2, SEC31A, SEC62, SEC63, SEL1L, SEPTIN7, SERBP1, SET, SF3A1, SF3A3, SF3B1, SF3B2, SFSWAP, SIRT1, SIX6, SLC1A5, SLC4A1AP, SLIRP, SMARCA2, SMARCA4, SMARCA5, SND1, SNRPD1, SNX16, SON, SORT1, SP100, SPATS2L, SPTAN1, SRP72, SRPK1, SRRM1, SRRM2, SRRT, SRSF11, SRSF2, SSB, SSRP1, ST13, STAU1, STRN, SUDS3, SUPT5H, SURF2, SURF6, SUZ12, SYAP1, TASOR, TBX3, TCF25, TCOF1, TEX264, THOC2, THOC5, THRAP3, TJP1, TJP2, TMOD3, TMX2, TOE1, TOP2A, TOP2B, TOPAZ1, TOR1AIP1, TPMT, TRIM16, TRMT1, TYSND1, UBA2, UFL1, UNC93B1, UPF3B, USP39, USP47, USP7, USP9X, UTP3, VCP, VPS35, VPS4A, VPS4B, WBP11, WBP4, WDR36, WDR44, WDR55, WDR70, WDR75, XPC, XRN2, YBX1, YBX3, YJU2, YLPM1, YY1, ZC3H15, ZC3H18, ZC3H8, ZFC3H1, ZNF451, ZNF579, ZNF830, ZRANB2
Column: mmc1.xlsx-Bian_et_al-Unnamed_2
Caption: Supplementary material

Paper: PMC5668876
